Paper: PMC5940770 (part 32 of 49)
Gene lists read by software from the paper's tables and supplementary files (Rummagene). Names were converted to human gene symbols, whatever the organism studied; row order is not kept.

Column: 41598_2018_25357_MOESM4_ESM.xlsx-Pathway_database-Unnamed_305
Caption: we queried the induced DE genes in the MSigDB database32. Nine of the top 1**5**  Supplementary table 5
Genes (115): CHRM4 HOOK2 GATAD2A RIPPLY1 NTF4 IGF1 MATK EBI3 EIF3C ING4 POLRMT TRPC3 RREB1 PSMC1 XCL2 NR1D1 SUCLA2 PDLIM5 DEGS1 UGT1A9 NPY2R MAPK12 CD300C SYTL4 EML2 HNF1B TLR6 GHSR SLC6A14 RND1 AGO1 TP73 OR8D1 IFT57 P2RY6 PEA15 VEGFA GRP NOP2 TENT4A MUC2 PDE1B NOTCH2 SMARCA4 RGMB DHRS9 DTX1 VEGFB CIDEA THBS1 KRT9 PTHLH ECSIT SPHK1 CLDN22 SLC35A1 KLF5 IGFBP3 PGF SMN1 SULT2A1 MAPRE1 PHB1 TCF7 RTP3 SFTPB FOS FABP7 OR5M8 HTATSF1 GABRB3 SSR2 TLK1 SMC3 KRT18 ORAI1 MLH1 RGS4 GRIN1 KCNH4 FBN2 SLC26A4 KLF12 SLC33A1 CPED1 RPL22 MAP1A TLR2 ZNF561 IRF8 TNFRSF8 POLI GABRA6 NANOG ITPR3 PRDM1 NR5A1 PRKCD ZNF274 TUBB UQCRC1 DERL2 KISS1R ZXDC NDP GAN MYC EML1 SIK3 COQ4 TIAL1 OPN4 NFYB UBE2C IGFBP7

Column: 41598_2018_25357_MOESM4_ESM.xlsx-Pathway_database-Unnamed_306
Caption: we queried the induced DE genes in the MSigDB database32. Nine of the top 1**5**  Supplementary table 5
Genes (115): MAPK15 UGT2A1 DERL3 EIF2S3 PGR GABRD TNIP1 KRTAP5-9 MYCN NHERF4 SULT2B1 FOSB SLC6A2 UHMK1 HNF4A SPHK2 THY1 RTP4 NUPR1 PRKCE GSK3B SMTN VEGFB SLC27A4 TUBB4A SMR3B DLG1 NID2 GJB1 MAP1B IL10 KCNIP2 SMN2 ENTPD4 GBP1 RSF1 ZNF563 TRERF1 PHB1 IGSF1 NRF1 ID1 IRF9 CD33 CIDEB PSMC2 MYBPC3 DUSP10 SLC35A2 OSBPL1A EDC4 SLC34A1 KLF7 KDR PF4 XCR1 TGFB1 NFYC GABRB1 TNF UQCRC2 RHOA HPS4 PBRM1 MMRN1 OPRD1 NOTCH4 STAP1 SUCLG1 SMARCA5 NSDHL RNF103 PDE2A TMX1 PDYN IGF1 ZNF593 KRT19 SKAP1 POLQ ING5 KLF4 TAMM41 FARP2 VHL FEZ1 TRPV4 GRPR RGS5 CHRM5 SHH ECE2 NOP56 OR5M9 EML2 TLR2 CA2 DLK1 CLDN23 COQ6 OR8D2 KNG1 MAPRE2 NPY5R MCRS1 TLK2 PYY IGF1R RNF14 PHLDA2 CIAO3 PRDM4 PRIM1 GCM1 EIF3D

Column: 41598_2018_25357_MOESM4_ESM.xlsx-Pathway_database-Unnamed_307
Caption: we queried the induced DE genes in the MSigDB database32. Nine of the top 1**5**  Supplementary table 5
Genes (115): CHRNA1 MMS19 NTS EDF1 OR8D4 KIR2DL1 HPX TRAK1 TRIM22 RPL23 TUBB4B TRNAU1AP POLR1C ELP1 ROBO1 INHA OPRL1 PCLO EPAS1 SNTB1 CD36 ISG20 SORBS1 SPINT1 PSMC3 FEZ2 LAMA2 COQ7 QRFP TULP4 PDE3A CLDN3 ID2 PRIM2 TGFB2 IKBKE SLC34A2 PRKCG KLF9 TMX1 SMG1 KLF7 SAG PHLDA2 DHRS9 DUSP11 PENK ZNF85 KRT2 GJB5 FOSL1 SNRPB OAZ1 NSDHL PHEX TAP2 HNRNPAB MAP1S DOLPP1 PHB1 SLC6A5 TIAM1 TNFSF15 SLC28A2 UHRF2 UGT2B11 MDM2 KCNJ1 TNF MARK4 GABRB2 UQCRH GBP2 TNIK NPAS2 GABRE PIK3R2 SUPV3L1 PAG1 IGFBP3 VIP CA5A GUCA1B RNF4 SHROOM1 RGS9 DMD FBN1 MYEF2 CITED2 PRKAR1A PEX13 MYBPH EIF3E STARD3 NKX2-5 ENTPD4 IL11 VEGFC GTF2F1 RHOB RUNX1 EDEM1 NBN EIF3A NOG KRAS MAPK3 OPRK1 SLC35A3 NOP58 ZNF564 SMARCB1 GCSH OR5P2

Column: 41598_2018_25357_MOESM4_ESM.xlsx-Pathway_database-Unnamed_308
Caption: we queried the induced DE genes in the MSigDB database32. Nine of the top 1**5**  Supplementary table 5
Genes (114): TNNT2 TFCP2L1 DRD1 SORBS2 FES SLC6A6 INHBA ZNF565 OPRM1 SNTB2 UNC119 SLC34A3 NKX2-6 SPTAN1 SMARCC1 GTF2H1 FOSL2 SLC29A1 TSC1 VRK1 HRH3 FYRD1 RHOC IKBKB TIAM2 KIR2DL3 OR8H1 MYF5 GABRG2 VIPR1 KLF9 OR5P3 NCBP1 TRNAU1AP SCN10A TNF RPL23A ROBO2 TNK2 HOXC10 UPF1 ZNHIT3 PDE3B PIM1 LHB MNAT1 OSGIN1 CD37 RUVBL1 TNFAIP8 GUCY2C THY1 CLCF1 EED PRPF6 SURF1 EIF3F CORO1A PRKCH SNRPD1 KCNJ10 NPPB IVNS1ABP RASA1 DLK1 NPAS2 DPM3 PDPK1 EPAS1 PITPNM1 PF4 MAPK4 IKBIP CHRNA2 DUSP12 PAK1 EPB41 VHL OCRL MERTK NPM1 MYCBPAP OCA2 UGT2B15 LANCL2 EEF1A1 POLR1E RORB GEMIN2 RHO TRIM25 ID3 NTSR1 GLI1 STEAP2 MAP2 LAMA3 LALBA PIK3R2 CA5B SNRK GABRB3 IKBKG PI4KA GBP4 CLDN4 PSMC4 SLC35B1 SHROOM2 MAS1 PRKACB EIF3B FGD1 IL17F

Column: 41598_2018_25357_MOESM4_ESM.xlsx-Pathway_database-Unnamed_309
Caption: we queried the induced DE genes in the MSigDB database32. Nine of the top 1**5**  Supplementary table 5
Genes (110): DRD1 GLI2 HPRT1 POLR2A UGT2B28 TP53 TAMM41 TSFM EEF1E1 SNRPD2 GTF2H4 RPS6KA3 DRD2 MPG KCNJ11 NPY TSC1 DOLPP1 OGT ZNF566 NPC1 TRIM28 GEMIN4 INHBB LAMB1 HSP90AA1 KIR2DL4 IKBKE KRT7 FOXD3 TIMP1 TUBG1 NR0B1 RHOG MAP3K11 PSMC5 TNFAIP8 PLAGL1 MAPK6 JAZF1 EIF3C MATK WNT1 PDE5A CLDN5 PIM1 SLC35A1 CLEC1A SSR3 EEF2K REEP1 SHROOM3 CHRNA3 MYH11 NCOA6 GABRQ PLP1 SMARCC2 RIC8B SLC6A8 PRKCI IL1A PMCH LHCGR THRSP LDB1 EIF3G TP53RK RPL6 GABRD SCN1B TNFRSF10D IL12A FGD2 TLR4 RXRA SPRR1A NTSR2 USH1C SLC35B2 WARS1 SPHK1 OSBP NME2 PKMYT1 GUCY2D EPB41 P2RY2 GBP5 OR1D2 VPS45 ID4 SLC29A2 STRADA PAK2 OR8U3 PRKACG SNTG1 FEZ1 IKZF3 MYF6 VRK2 TGFB1 EPB41L2 PDS5B CABLES1 CORO7 CD38 METAP1 OR8H2

Column: 41598_2018_25357_MOESM4_ESM.xlsx-Pathway_database-Unnamed_310
Caption: we queried the induced DE genes in the MSigDB database32. Nine of the top 1**5**  Supplementary table 5
Genes (110): FOXE1 SCN2B MPO OXCT1 SLC35B4 TRIM29 OR5T1 REN USP16 TIMP2 DUSP2 DRD2 PLAGL1 TRIB1 NDUFA13 PRKN GLMN LAMB3 PRKCZ PEX1 HTATIP2 RPS6KA4 WNT10A LANCL2 GTF3C1 TNFRSF18 RRH SMARCD1 SLC6A9 SPRR1B PNOC SIAH1 GEMIN8 TNFRSF10D OBSCN EPC1 RND1 JMJD1C CLDN6 PSMC6 TPD52L1 EFTUD2 CACNA1A DRD3 GBP6 PTTG1 RPS6KA6 UGT2B4 LCK EIF3D HPS4 FASTKD4 TNFRSF1A KCNJ12 MYH6 PDE6A CLEC1B NPM1 PLCE1 MYO6 EIF3H FEZ2 TSPO IL20 P2RY4 EGFR FGD4 ZNF567 NUCB1 CD3E OXER1 IP6K2 PRKAG1 OR8H3 RYBP IKBKG VWF STRADB NR0B2 METAP1D IL1B DPM3 STBD1 TUBG2 SNTG2 TIMM17A NPAS1 IL10 GABRE COX11 LIMD1 TLR7 EPB41L2 GUCY2F POLR2B MAP4 TSFM SRPK1 WNK1 SLC35A2 PLG OR1D5 KIR3DL1 MCTS1 IFNK MAPK8 SLC2A1 GABRR1 PMP22 CHRNA4

Column: 41598_2018_25357_MOESM4_ESM.xlsx-Pathway_database-Unnamed_311
Caption: we queried the induced DE genes in the MSigDB database32. Nine of the top 1**5**  Supplementary table 5
Genes (108): GBP7 RLN1 POMC CLDN7 WAS SAP18 ROBO1 PLG TIMM17B CHRNA6 SLC35A3 EGFR GLRB GABRG2 OXSM DRD3 RXFP3 IQCB1 STX16 GJA1 FGD5 LDB1 STEAP2 NPM2 CLEC2D PEX10 P4HB MDM2 SLC2A2 TFAM WNK2 SLC7A10 NR1D2 MYOD1 DRD1 SOD1 EIF3E MRE11 FGD1 LITAF SIX2 FOXE3 METAP2 OR8I2 DRD4 GFUS OPN1LW EPC1 HRK NPAS2 PDCD1 IL12A HCAR3 ERAP1 PABPC1 JMY TNFRSF18 IL22RA2 TRIB2 KISS1R RB1 NEUROD2 EIF3I MAPKAPK2 IL2 MYH7 VAPB OR2C1 LAMC1 TNFRSF25 COX15 XPC PRKAG3 POLR2D PLP2 WNT10B IL11 OR5T2 ZNF569 TRAF2 MAP7 IGF2BP2 HVCN1 SNRPD3 DUSP22 TNFAIP8 SRPK2 TRPS1 TSPAN7 RPS6KA5 CADPS SPRR3 SMARCD2 PRKD1 EGLN2 PSMD1 GABRR2 RTN1 TUBGCP2 PMAIP1 KCNJ15 CD4 SLC37A4 TPP1 GTF3C2 TLR8 NUCB2 PDE6B

Column: 41598_2018_25357_MOESM4_ESM.xlsx-Pathway_database-Unnamed_312
Caption: we queried the induced DE genes in the MSigDB database32. Nine of the top 1**5**  Supplementary table 5
Genes (107): TSC22D3 ERAP1 ICMT PDCD1LG2 SPTA1 GMFB LIMD1 SMARCD3 STK10 IFNL1 EHMT1 DCSTAMP PRKD3 ROBO2 GH1 SFRP5 HSP90AA1 MZF1 SLC35B2 LMO4 CALCA VCP GJA8 IL12B PDE6G TFB2M PABPC4 FGD6 GAL3ST1 MDM4 LAMC2 S1PR1 RREB1 TSPAN8 SPG7 LEFTY2 KCNJ2 TNFRSF6B PPARD WNK3 MARK1 CHRNA7 PRKCB IL12A GTF3C3 OPN1MW PPBP OR8J1 HCRTR1 FGF1 IRF2 STX18 NR1H2 DRD2 ERAP2 IGFBP3 RBBP8 OR5T3 DUSP3 DRD4 SLC7A11 SCAP MAPRE1 OR2H2 TIMM23 PMAIP1 TPRA1 SLC2A3 PML RTN4 NR6A1 RTP1 PCCA NEUROG1 NR0B1 SIX6 XCL1 DSC1 FOXF1 TNFRSF25 CLDN8 EGLN2 SLC38A3 ODAM PEX12 EIF3J MEX3B EIF3F TRIM27 COX18 CLEC4A SNRPE ZNF570 GABRQ TNFSF14 JUNB CD40 PSMD10 MYL2 POLR2E WNT11 TRAF6 XRCC2 TUBGCP3 STRN4 TUFM MSH2

Column: 41598_2018_25357_MOESM4_ESM.xlsx-Pathway_database-Unnamed_313
Caption: we queried the induced DE genes in the MSigDB database32. Nine of the top 1**5**  Supplementary table 5
Genes (111): CD40LG CLEC5A OR8J3 GNPAT NRM STK11 IL2RB EID2 SCRT1 MGAT4A PSMD11 IFT88 TNFAIP1 KCNJ3 ERCC1 PPY WNT16 FGF10 OR5V1 EGR1 PEX13 NR1H4 KLRB1 LMX1B MAP3K20 TNFRSF8 NAA15 PNPLA8 XCR1 POLR2J CALCOCO2 DRD3 STX5 S1PR2 GFUS IRF7 SLC2A4 PCCB HSP90AB1 PRKCE IL31RA TSPO DSCAM GH2 HCRTR2 STS TNK2 CLDN9 TENM1 THG1L SLC35B4 ROBO3 FGF1 RTN4RL1 PAIP1 NR1I2 NIPSNAP2 SLC39A2 PPARD MT-CO2 XCL1 TNFRSF6B PDIA3 IL12B MSH3 RSF1 PML TYMS TUBGCP5 SPTAN1 WNK4 DUSP4 DSC3 MAPT ZNF571 PRG3 SHROOM4 NF2 OR2S2 EIF3G SLC7A2 OPN1MW2 GJB1 EIF4A2 SMARCE1 JUND LITAF RBM14 FOXF2 MARK2 UBN1 PRKG1 SNRPF IL17F TRIO PAH LARGE1 GTF3C4 LGALS1 GABRR1 TRAF7 SLC40A1 MFN2 RTP2 PDE9A SPN IGSF1 MYL5 CHRNB2 TIMM44 ERAP2

Column: 41598_2018_25357_MOESM4_ESM.xlsx-Pathway_database-Unnamed_314
Caption: we queried the induced DE genes in the MSigDB database32. Nine of the top 1**5**  Supplementary table 5
Genes (109): SLC35C1 HTATIP2 TNFRSF8 TTPA ELP1 PCYT1A DSCAM FOXH1 SAA1 PDGFA SLC2A5 CLEC7A NSRP1 HIPK2 GJB2 GABRR2 PAICS OR8K1 S1PR3 ERCC2 PPP1R13B CXCL8 TNFRSF14 RUNX1 XCR1 WNT2 SLC7A4 FGF11 TNFRSF9 OPN1SW GHR SLC3A1 MGAT4B EBP POLR2L UBP1 NR1I3 ZBTB17 PEX14 ZNF577 PRKCG TRIB1 LCK EIF4A3 MIA MARK4 SIX3 PCDH15 EIF1 SNRPG DUSP5 PRKG2 DRD4 IRF8 RNF14 NAA16 POMC KCNJ4 CHRNB3 MAP3K20 CD46 MSH5 LMX1B TUFM ERCC1 LGALS12 LRRFIP1 OPTC PDPK1 FGF10 PPARD GTF3C5 RTN4RL2 GPR45 TIMM10 NFAM1 EMC8 NR2C2 SIN3A TUBGCP6 OR3A1 TYR TPD52L1 EIF3H TINAGL1 SMC3 SLIT1 RPL24 KLRC1 CLEC10A SPTB PPARG IGF2R KARS1 MARCKS IL20 IL12RB1 STK16 ROCK1 IL3 OR6A2 PSMD12 SRGN EHD2 STX7 MYL6 STX16 PTGIR CALM3

Column: 41598_2018_25357_MOESM4_ESM.xlsx-Pathway_database-Unnamed_315
Caption: we queried the induced DE genes in the MSigDB database32. Nine of the top 1**5**  Supplementary table 5
Genes (109): CHRNB4 KCNJ5 FOXK2 UHRF1 POMGNT1 CD47 WNT2B EIF4B RPL26 EIF3I OR6B1 LRRFIP1 OSMR TUSC3 STX2 SLC2A8 SUN2 ZW10 GAL3ST1 PRLH SLC3A2 NFATC1 SPTBN1 EHD3 EIF1AX S1PR4 ADGRG1 MIF ZACN IL12RB2 SIRT1 PEX16 PPP1R15A TLK1 SLC35D1 NSUN2 IL11 PPP1R13B IKBKB DST RUVBL1 LMX1B NR2F2 PHLPP1 MINK1 IL4 RNF4 TNFSF10 PCSK9 PRKCH TNFRSF4 NR2C2 SMUG1 TRIAP1 MAF ORM1 GRAP2 KAT2A FGF11 MARK1 JAZF1 ZNF582 SCG2 CALR TYMS UCN2 SLC7A5 CLIC1 NANOG PCYT1B ERCC3 TIMM13 UCP3 TRIB2 OPN3 HOMER1 MSH6 ERCC2 LDB1 STK17A SIX6 S100B MAST1 TNFRSF9 SLIT2 PRKX SSPN CLEC1A DSCAM TSSK2 PAIP1 ECE1 MYL6B PSMD13 FGF12 PTH POLR3C OR8K3 GTF3C6 SNUPN PDGFB GJD3 KLRC2 HTR1A COX6B2 IL22RA2 IRAK1 DUSP6 GJA1

Column: 41598_2018_25357_MOESM4_ESM.xlsx-Pathway_database-Unnamed_316
Caption: we queried the induced DE genes in the MSigDB database32. Nine of the top 1**5**  Supplementary table 5
Genes (107): TMED10 INHA MIPEP IKZF3 EIF4G2 KAT5 SUPT7L CD48 PIK3AP1 NR2F1 MAST2 EIF1B MARK4 HTR2B TNFSF13 PSMD14 OPN4 GRB2 SNAPC4 RREB1 TNFSF10 LECT2 IL27 ECEL1 OR8K5 PAIP2 TNFSF12 MKI67 ERCC4 FGF12 SCTR PCYT2 EIF3J KCNJ6 STK17B SCN8A NFATC2 IRAK1BP1 SYTL2 CLEC1B SIRT4 SPTBN2 SMAD2 NUAK2 MSRA SLC35D2 SST KLRC3 IRAG2 SLC1A1 RXRA RPL26L1 PDPK1 PTHLH PRKCI UAP1 MYL9 IL6 GUCY1A1 SLC7A6 CLIC2 OXTR CALU JMY TRIM23 NR5A1 ROCK2 PEX6 ADGRV1 SLC30A3 COX7A1 MAFA UGCG ZWINT USF2 TSSK3 LTB PPP1R15A ORM2 GAS1 TRIB3 TGS1 IL15 POLR3G DUSP8 SDCBP ERCC3 TIMM17A ZNF583 FGF13 EBP OR6B2 NCOA6 HOMER2 GLE1 SLC40A1 PEX19 PLPP1 UBA52 WNT3 GJA4 EHD4 PRLHR UGDH PPP2CA CHRND FOXL2

Column: 41598_2018_25357_MOESM4_ESM.xlsx-Pathway_database-Unnamed_317
Caption: we queried the induced DE genes in the MSigDB database32. Nine of the top 1**5**  Supplementary table 5
Genes (107): HOMER3 TNFSF12 RYBP OR6B3 CAMLG OPN5 PPP2CA MNAT1 MATK VAV1 SECTM1 NIPSNAP2 SOD1 MAFF MYO15A OR8S1 POLR3H PAIP2B LHB PECAM1 TM4SF4 OSM KLRD1 ERCC5 SLC43A1 SP100 DUSP9 TRIO SLC1A2 MKNK1 PEX2 TSC1 MT3 NUDT21 CHRNE GSK3A NR3C1 NR6A1 ERCC4 GNA14 PPP2R1A SLC7A8 HTT RUNX1 TNFSF13 IL10 EIF4A2 EIF2A PROK1 WHR1 TNFSF14 SYN3 CD5 FOXN1 MCF2 IFNL1 ZNF584 EIF4G3 UMPS KAT2B UGT1A1 SLC30A4 CLEC2B PSMD2 SIRT5 PF4 UGDH PTPRJ EID1 PRMT1 NCOR1 RPS6KA1 GUCY1B1 TMX1 TSSK4 SPTBN4 MAFA SPHK1 LRRC4C P2RX1 EDA FGF13 GJA8 TPD52 TIMM17B IL7 KCNK1 COX8C NFATC3 PRKCZ UBE2C TAC1 IRAK2 PPIF GREM1 WNT3A FGF14 SCRG1 PEMT KAT7 CLIC3 INHBA PIK3CA ECEL1 ECE1 SLC36A1 IL18

Column: 41598_2018_25357_MOESM4_ESM.xlsx-Pathway_database-Unnamed_318
Caption: we queried the induced DE genes in the MSigDB database32. Nine of the top 1**5**  Supplementary table 5
Genes (105): OR8U1 CLEC2D EIF4H ECEL1 PRMT2 EDNRA NR3C2 DUT SRCIN1 CLNK PEX11A IL2 SST SLA2 LHCGR UBE2D1 HCK PPP2R1A GNAI1 CANX KLRF1 EDEM1 OR6C1 XBP1 WNT4 SLC36A2 PPP1R11 SAP18 TIMM23 CXCL8 CHRNG KCNK17 KCNIP3 FOXN3 STK3 NRF1 PXK UPF1 GJD3 TRAF2 MYO1A ERCC5 ICOSLG P2RX5 OPRD1 PLAT PF4 EIF4ENIF1 MNT EIF4A3 SEMA4D GHR TSC2 TNF CD52 PCYT1B SLC7A9 NFE2 SOX10 UGT2B10 PSMD3 SEMA3B HPGD ITGB1BP1 TAC3 MCRS1 LST1 ZNF585A FGF14 TSPYL2 ERCC6 RPS6KA2 MKNK2 POLR3K SYNRG PIK3CB CNOT12 FGF16 MUTYH PAPPA SLC30A5 TSSK6 RUNX3 TNFSF15 INHBB SLC1A3 IL12A SP140 EIF2AK1 PEX26 PRKD1 NDUFA13 CPNE3 TMED10 GRIK1 KAT6A MCM2 SLC44A1 PROKR1 NUFIP1 IL3 MAML1 TNFSF14 HBA2 PPT1

Column: 41598_2018_25357_MOESM4_ESM.xlsx-Pathway_database-Unnamed_319
Caption: we queried the induced DE genes in the MSigDB database32. Nine of the top 1**5**  Supplementary table 5
Genes (106): TNPO1 KDM5A PYY OR6C2 LHX1 ERCC6 CAPRIN2 PCSK1N TNFSF18 FOXO1 RUVBL1 PIK3CD SLC44A2 RPS6KA3 NR5A2 OPRK1 PRKD3 GNAS IFI16 SLC8A1 TIMM44 PGS1 CLOCK MMP15 UBE2E1 TTK SLC31A1 TNFSF15 PRDX2 KLRG1 STAU1 PF4V1 STK36 SLC1A6 ILF3 PPT1 NEUROD2 LTA EDA MDM2 EIF5 PCYT2 TMED2 PRMT5 PEX3 HCST IL31RA OR8U8 SLC37A4 PROKR2 CPOX CLEC4A DUX1 HRAS IL12B P2RX6 SSTR1 NRG1 UROS TCN2 UGT2B11 TRAF6 SEMA4F NUP107 KCNK3 SCAP MPL MYO6 YBX1 EIF2AK3 PPP1R17 PSMD4 SLC2A4RG JAK2 ERCC8 SOX13 CHST7 POP1 SPTBN1 GSS FGF16 GLRA1 TWIST1 TNFSF14 EDNRB MYO3A KAT6B WNT5A NFKB2 MCM3 ZNF585B MAML2 FGF17 EIF4B HBB SYT1 SHC1 EDNRA PLCE1 GJA1 EIF5A CD53 TSSK4 WARS1 INS IL20

Column: 41598_2018_25357_MOESM4_ESM.xlsx-Pathway_database-Unnamed_320
Caption: we queried the induced DE genes in the MSigDB database32. Nine of the top 1**5**  Supplementary table 5
Genes (107): MCM7 NAE1 RPS6KA4 EEA1 IL4 SSTR2 PDSS1 SLC26A4 IFNA2 PSMD5 NFX1 SYTL4 WEE1 UBE2N KAT8 CKAP4 PFN1 CARD11 LHX3 IL17F STK38 OR8U9 SLC38A1 STK38L PTPA IPO5 FOXO3 TIMM50 PRMT7 TNFSF18 FGF17 MAML3 CD55 EIF5A NEUROG1 EIF6 GSTM3 OPRL1 LUC7L3 KDM5B YEATS4 SLC4A1 PHOSPHO1 ING1 XYLT1 GOLGA3 PCSK2 NUP133 EDEM1 EDNRB KLRK1 HECTD3 EIF4G2 ZNF587 KALRN QPRT EIF2AK4 PEX6 TNFSF8 RXRA UBA2 SLC31A2 RPL27 FGF19 CNGA3 GNRHR NRIP1 PRDX2 HRH1 TRAT1 CLEC4M SMAD2 HBD SIVA1 OR6C3 SLC9A1 CPS1 SCRT1 SPTBN4 POP7 SPHK1 ERLIN1 PRKCA TMEM59L KCNK4 PRKX IL21 WNT5B MS4A2 TNNT2 PLG GJA4 SEMA5A ERCC8 PAX8 WARS1 TFPI2 TTN MOB1B TPR MYO6 UGT2B15 NR6A1 MERTK PTAFR PIK3R1 DYRK1A

Column: 41598_2018_25357_MOESM4_ESM.xlsx-Pathway_database-Unnamed_321
Caption: we queried the induced DE genes in the MSigDB database32. Nine of the top 1**5**  Supplementary table 5
Genes (103): IL20 XPO1 METAP1 OPRM1 IL27 SPINK5 HBE1 PEX7 SLC38A2 SMAD3 EIF2B1 IL5 TNFSF8 MYO7A LY86 MOGS RPS6KA5 PHYH SLC34A1 UGT2B17 NSD1 HRH2 STOM SRP68 GOSR1 TOP2A OR6C4 SIN3A LHX6 PIK3CA SLC26A5 STK38L CNKSR1 SLC4A11 UBA52 PCSK5 CD6 NFYA ERLIN1 TREM1 ZNF589 TMX1 GSTP1 IFNB1 YY1 PTCH1 ING4 YARS1 SSTR3 GJA8 CLEC5A ITLN1 KCNK5 HERC2 NUP153 PIK3R2 KATNB1 PDGFRA SLC9A2 SERF1B ELF4 EFNA1 RYBP PRKCA PRKCE TAF3 PRMT8 PSMD6 PPARGC1A TIMM8B CARD14 CPT1A NHERF1 MDM2 NFAT5 PPT1 GOLM1 CIAO3 PDSS2 UBE2V1 CKLF RPL27A DYRK1B MAP2K3 ERLIN2 TWF1 RAB3A EDNRA LANCL1 PLP1 OR9A2 TGFB1 FOXO4 ELANE EIF4G3 MST1R WNT6 FGF2 TNPO1 NTHL1 FGF18 KHDRBS1 VAV3

Column: 41598_2018_25357_MOESM4_ESM.xlsx-Pathway_database-Unnamed_322
Caption: we queried the induced DE genes in the MSigDB database32. Nine of the top 1**5**  Supplementary table 5
Genes (105): PCSK9 WAS TXK SLC5A7 ERLIN2 NUP160 CNOT7 CPT1B PRP4K HRH3 MAP3K13 RAPSN HERC5 SLC4A2 EFNA3 SLC38A3 RPL28 IRAG2 FGF19 ENDOU IL22RA2 SIRT1 PML PPARGC1B SLC34A2 TAMM41 IFNL1 WNT7A ZBTB17 YBX2 MADD NFATC1 CD63 SAP18 PI4K2A ING5 MEFV GPAA1 TIMM9 KRIT1 PHB1 MT3 IL6 EDNRB TREM2 PRKCZ PIK3CB UGT2B4 FGF5 STK4 GJD3 EIF4H PTCH2 OR9A4 TP53 NHERF4 HBQ1 PRKAR2A SRSF10 STOML2 ERN1 CARD8 ZNF595 TOP2A UPF2 LDLR NUCB1 KCNK6 LARGE2 CLCA1 METAP1D TPST1 OR10A2 ITSN1 NBN RPS6KA6 KHSRP MYO9A SLC9A3 ELL2 NFYB KDM5B OR6C6 PRKCE PRPS1 TGFBI MPDU1 SLIT2 PSMD7 VCP PIK3R3 PDGFRB DYRK2 SMAD4 NUFIP1 IFNG YWHAE CLN3 GP1BA SERPINF1 EIF2B2 SPN TOM1 FOXP3 SSTR4

Column: 41598_2018_25357_MOESM4_ESM.xlsx-Pathway_database-Unnamed_323
Caption: we queried the induced DE genes in the MSigDB database32. Nine of the top 1**5**  Supplementary table 5
Genes (104): CNR1 GLRA1 EFNA4 ZNF596 DYRK3 TAP2 INHA PIK3CG LAT KHDRBS1 MTCP1 SLC6A1 HGF ERN1 GP5 SMARCA1 RRAS OR9G1 OR10A3 NDUFA12 WASL NUP214 HTR1A PPIG IFNK IL3 WNT7B EIF5 CD68 NFYC SPON2 TOMM22 SERPINI1 CLCA2 TIMMDC1 OR6C65 EP300 SHOX PRKCA SLC9A5 SYNPO FPGS TP53 PRSS3 GYPC STRADA PI4K2B PRPS2 GPBP1 PEMT MID1 MAX PIF1 NUP62 KALRN TP53BP2 FGF2 CARD9 PROC TRIM22 MYOF RIMS1 SLC4A3 PDGFRL NUCB2 THBS4 EIF2B3 FGF7 YWHAG IL7R CLNS1A METAP2 PPARD PDZD2 SIRT4 TPST2 PSMD8 SLC34A3 PJA1 LSR LGALS3BP SMARCD3 UPF3A IL27 EFNA1 RPL29 MAEA UGT2B7 TYK2 ERP44 MSRA SSTR5 ZBTB25 PRKCZ HBZ PTGDR KIN SRSF12 NFATC2 KCNK7 SLC38A4 XRCC4 MAST2 ELL3

Column: 41598_2018_25357_MOESM4_ESM.xlsx-Pathway_database-Unnamed_324
Caption: we queried the induced DE genes in the MSigDB database32. Nine of the top 1**5**  Supplementary table 5
Genes (106): WWOX CD69 MAGED1 WNT8A CLPTM1 EFNA5 PSEN1 FYRD1 OASL PGC SLC38A5 HAND1 TP53BP2 ZNF597 SMARCA2 OR10A4 LAT2 LGTN UBE2N EIF2B4 DZIP3 KLF10 KCNA1 GNRHR PROC ZBTB38 ORC2 MAZ NDUFA6 MTMR3 CARM1 XIAP EIF5A ZW10 PTGES3 EFNA3 MYOM1 GATB CLCA4 TYRO3 ELP2 METTL1 RXRA HTR1B OR9G4 MXD1 PPARGC1A MDFI ERP44 TP63 HCLS1 RIT2 INHBA OR6C68 RPL3 PIK3R1 UPF3B SLC35A1 GPN3 SLC9A6 SPRY2 SKIL ESPL1 FGF8 PI4KA LY6H SH3GL1 TINAG LPAR1 SRSF2 SLC4A4 IFNL1 NUP50 IGF1 GP6 FGF3 FST KCNMB1 SIRT5 SLC6A2 NFATC3 PLXNA1 PRKCE IL9 PJA2 EFNB1 PPP1R9B PSMD9 PTGER1 IL31RA TRIM27 STRADB MAP3K20 TMEM126A PROK2 CRISP3 TAAR1 SNW1 HLA-A EPHA5 PLA2G1B CNR2 TBCC TOMM34 NKRF MIS12

Column: 41598_2018_25357_MOESM4_ESM.xlsx-Pathway_database-Unnamed_325
Caption: we queried the induced DE genes in the MSigDB database32. Nine of the top 1**5**  Supplementary table 5
Genes (104): SLC9A7 OR10A5 PRM1 EFNB1 ESPN PRKCZ SLA2 PA2G4 PPP1R9B CNTNAP1 SOCS1 OR9G9 TAAR6 PTGER2 TBCD NIFK SSH1 PI4KB EFNA4 KCNMB2 UHMK1 LIFR MDFIC IGF1R PSME1 PEX7 KCNA10 FGFR1 TGFB1 EIF2B5 FGF5 LPAR2 VIPR1 HTR1D ELANE CPQ ESPL1 EPHA8 EFNB2 INHBB CMKLR1 SLC35A2 PROK2 FUBP1 YWHAH HCN2 IL3 PIK3R2 WDR77 PSEN2 TNFAIP2 ILF2 MEX3B PLXNB1 KLF11 RPL30 GOLM1 ZNF599 NKX2-5 GRIN1 MTMR7 PTK2B PRUNE2 E2F1 ZER1 SLC6A4 SUB1 WNT8B ZBTB48 OR6C70 TP73 CD7 TSPAN12 MXD4 OGG1 HAND2 TONSL S100A9 NDUFB4 TAB1 HLA-B CLCN1 SH3GL2 ELP3 TP63 SLC39A1 SLC5A1 MAGEH1 IL4 LYN SCN1B NFATC4 PLD2 PLCG1 GP9 LATS1 ZWILCH SMARCA5 TMEM143 NUP54 MBD1 CARS1 CRISPLD2 MYOT

Column: 41598_2018_25357_MOESM4_ESM.xlsx-Pathway_database-Unnamed_326
Caption: we queried the induced DE genes in the MSigDB database32. Nine of the top 1**5**  Supplementary table 5
Genes (104): STAB1 PTAFR NDP LPAR3 EPHB2 LATS2 CD70 TAAR8 ENDOU ETFA SLC5A2 ZNF202 SCG5 TNXB SH3GL3 ILF3 MDM2 TAF1 XPO1 MDFI SLC39A10 ULK1 PIK3R3 KCNMB3 VTN WNT9A PRUNE2 ORC1 SMARCAL1 NDUFS2 MORF4L2 CNGA1 FGF7 NLRC3 ZWINT MGAT4A KNL1 KLF12 TP73 PSME2 HDAC1 PLCG2 MXI1 SCN2A PSEN1 HBEGF NFE2 PI3 TSPAN13 SLC6A5 IL5 IL31RA PRM2 SUDS3 IGFBP3 GSK3B ESPN FUBP3 PRSS21 COL16A1 PTGER3 PATZ1 OR10A6 GP1BA CLCN3 ZNF600 TMEM186 PIK3C2A MAL SMAD2 KCNA2 ZEB1 PFKFB1 CROCC PTK6 EFNA5 E2F2 AGO1 GPA33 RPL31 TP53 HTR1E SOCS2 MYLIP SLC2A4RG LILRA1 FGFR3 NUP62 SLCO1A2 EFNB3 PLEK2 TIMM17A MAFB HLA-C EFNB2 OR6C74 TPD52L1 ELP4 INS PSENEN PPT1 TBCE SLC35A3 OR9I1

Column: 41598_2018_25357_MOESM4_ESM.xlsx-Pathway_database-Unnamed_327
Caption: we queried the induced DE genes in the MSigDB database32. Nine of the top 1**5**  Supplementary table 5
Genes (101): TCHP MDFIC PRG3 OR6C75 ZNF605 MYC GABPB2 FGF8 EFNB3 VRK1 CNKSR1 KCNMB4 STK4 SHC3 PSEN1 CASKIN1 NDUFB9 ETFB MGAT4B SLIT2 SLC35B1 NUP88 TPR FHL3 KLF13 TSPAN15 LPAR4 PTGER1 TIMM17B GPC1 CLCN5 MALT1 PPP2CA ETFA NLRP3 E2F3 ORC2 OR10A7 HLA-DMA SURF6 LILRA2 EFNB1 SMARCB1 HTR1F ING2 SLC39A2 SCN1B PTK7 XRN1 OR9K2 SORBS1 PLA2G10 TAAR9 SCN2B PIK3R5 SMAD2 KCNA3 IL6 EMD SLCO1B1 TAF1L HDAC10 ZFHX3 NFE2L1 TPT1 KLF4 PTGER4 PIK3C2B WNT9B EIF5A EPM2A PRPF31 TOMM22 SLC5A3 NDUFS8 PAWR GTF2F1 TPD52L1 CROT EIF2S3 IKBIP MPHOSPH10 SMAD3 LAX1 PGGT1B COL4A3 MAL IL4 PTEN WAS PMAIP1 EP300 MDM4 HCCS IP6K2 CD72 MYLK PSEN2 GP5 PSME4 PTCH1

Column: 41598_2018_25357_MOESM4_ESM.xlsx-Pathway_database-Unnamed_328
Caption: we queried the induced DE genes in the MSigDB database32. Nine of the top 1**5**  Supplementary table 5
Genes (101): TAC3 HDAC11 VRK2 SUZ12 SMARCC1 MAP1S FKTN STX2 PSMF1 TRADD KCNA4 PTEN ERAP1 E2F6 HCK SLC39A3 SPG21 PXK SLC5A5 MYO3A PTBP1 LILRA3 PIK3R6 OR10AD1 CLCNKA GPC3 OR6C76 PSG9 NEK11 NUP98 SCN2B KLK8 YWHAB ZNF606 SLC35B2 SLCO1B3 MECP2 ING4 EPHA5 EIF3A PSEN2 TSPAN31 TOMM34 PLA2G2A PROC KLF4 NFE2L2 FGFR1 NME2 CNN2 SMAD3 PPP2CB EGFR LCK GADD45A PIK3C2G EMG1 TPT1 ZFP36L2 SCN3B ADGRL4 PML KCNN1 TAOK2 MYO16 IQCB1 CD74 EXOSC1 PGS1 XIAP PTH MINK1 COMMD7 CASKIN2 PTGFR IL5 PAX8 USH2A GTF2H1 TIMM23 HLA-DMB EFNB2 SNAPIN IL7 SHH PTGER2 MDM2 MPZL2 ORC3 HTR2A IKBKE OR9Q1 CRY1 XBP1 ETFB TGM1 NF1 LPAR6 SMARCA2 TRAK1 GP6

Column: 41598_2018_25357_MOESM4_ESM.xlsx-Pathway_database-Unnamed_329
Caption: we queried the induced DE genes in the MSigDB database32. Nine of the top 1**5**  Supplementary table 5
Genes (103): PTEN MAP3K10 OR10AG1 HTR2B IRF2 IL9 PI4K2A KNG1 RPL32 POLRMT MED1 EPHA8 SEMA3B PPP2R1A LILRB2 ZNF607 ZBTB16 THAP6 PTF1A SLC5A6 PTTG1 MYOD1 MDM4 TSPAN9 ENC1 YWHAZ TP53 ZHX1 OR6F1 PTGIR PROK2 INHA ADGRE1 TACR1 EXOSC10 KCNA5 SPRED1 KLF5 PTH CLCNKB TRAM1 PTK2B TRAF3 PTPRC ERBB2 IL6 EMP1 GTF2H4 COPS3 SLC35B4 YTHDF2 SMAD4 KCNN3 MRPL10 GADD45G NOD2 SYMPK CS OR9Q2 MIPEP NUTF2 NFE2L3 NFAT5 PLA2G2D GP9 IKBKG LGALS1 SMARCC2 SNCAIP TIMM44 STX1B EFNB3 ECD WNK1 PLA2G4A PSMG1 PTGER3 SHOX2 REV3L SYK HLA-DOA FGFR3 HDAC2 PBX1 EIF3B TRADD EXOSC1 CD79A CASP7 MAP4K1 ORC4 FLI1 SCN4A NF1 SMARCA5 CNPY2 TAOK3 PIK3C3 UTP11 LTB4R SLC39A4 GPC4 HCLS1

Column: 41598_2018_25357_MOESM4_ESM.xlsx-Pathway_database-Unnamed_330
Caption: we queried the induced DE genes in the MSigDB database32. Nine of the top 1**5**  Supplementary table 5
Genes (100): NFIC PLAT SOD1 CORO1C MED12 NXF3 RIPK1 PYCARD SURF1 ZNF610 OR10C1 PLA2G2E ILF2 OR6K2 MECP2 RB1 IL7R LGALS9 SMARCA1 RAD1 IL11 MKNK1 ZAP70 MAP4K2 SLC37A4 PIK3CA MRPL12 EPHB2 SPRED2 TNNC1 ZHX2 ECE2 SMARCAL1 PTK6 IRF7 PBX3 ORC5 FLNA SHROOM2 PPP2R1B KCNN4 EIF3C PTGER4 PROS1 GPC5 TRIP6 MAP3K5 CD79B UTS2 TINAGL1 KCNA6 WNK2 KLF7 SCN5A CLDN1 GATA1 PI4KA POP4 SLC5A7 NAA10 GPA33 CSPG5 FHL3 CASP8 TAOK2 NFE2 LTB4R2 PTGES TACR2 HDAC3 SEMA4F EP300 EXOSC10 INHBA TRAF7 UGCG GTF3C1 TRAF3 ZFP36 TEK ENG KRT18 EIF5A ERBB3 NFATC3 HDAC4 SLC39A5 PTH NOTCH2 PTK2B CNR1 HLA-DOB TAF1 LILRB3 EMP2 EXOSC3 SMARCD1 HTR4 TP53AIP1 NAA35

Column: 41598_2018_25357_MOESM4_ESM.xlsx-Pathway_database-Unnamed_331
Caption: we queried the induced DE genes in the MSigDB database32. Nine of the top 1**5**  Supplementary table 5
Genes (102): IRF8 ZFP36L1 HACD1 PLA2G3 POT1 CORO2A MAP4K2 NAA15 ZBTB16 SMARCD2 LHCGR NLGN1 WNK3 ZNF611 VCAN TNNI3 KLF9 MKNK2 MAPK12 RPL34 EIF3D TRAIP GPC1 LILRB4 RIPK2 PTGS1 PI4KB EPAS1 KCNAB1 IL12A SLC38A3 SLC6A14 CASP8AP2 RAD17 TESK1 EDEM1 PRSS2 SHROOM4 PIK3CB EXOSC9 EXOSC3 ENOX2 GPC6 TRAPPC10 RBBP5 OR10G2 TRNT1 UGT2B17 NOTCH4 NFIL3 CNR2 TRAF7 EPM2A ERC1 SORD SQSTM1 SLC39A6 MAP2K1 PLAU HDAC5 MED13 ADGRL4 PTH1R IL9 SMARCA2 TAF10 HDAC4 KRT4 INHBB PBX4 SEMA5A ZHX3 SCN7A CTAG2 RASA1 OR6K3 PTPN6 TACR3 SMARCB1 TLK1 MED1 NAB2 FLOT2 MRPL23 PA2G4 GTF3C2 PTK2B HTR5A NXT1 KCNQ1 NFATC4 HLA-DPA1 ILF3 TRAK1 CLDN10 PTGFR GATA2 TBX1 ADGRE1 CD81 FKTN PPP2R5A

Column: 41598_2018_25357_MOESM4_ESM.xlsx-Pathway_database-Unnamed_332
Caption: we queried the induced DE genes in the MSigDB database32. Nine of the top 1**5**  Supplementary table 5
Genes (96): MAP2K2 FLI1 PTEN ZEB1 TRAIP MED12 OASL TNNT2 SMARCC1 OR10G3 TESK2 ZNF613 MMP15 EMP1 CASQ1 TAF11 TRIAP1 JAZF1 LDB1 NFIX VEGFA ZIC1 FLVCR1 TAS2R1 MRPL40 SCN8A HDAC7 SRI SMARCD3 TRPC1 TBX10 INHA HLA-DPB1 SMARCA5 SLC39A7 GATA3 CTDNEP1 ILF2 KCNQ2 ERAP1 NMU PTPN6 ADGRE2 GTF3C3 GPC3 IRF2 CORT TMED10 LILRB5 RIPK3 PARP1 SLC6A2 LIMK1 TRPC4AP PPARGC1A OR6K6 MATK PTPN12 ERCC8 RAD21 PIK3CD NFE2L1 CD82 IL12B EIF3E SLC39A2 EDF1 MED14 UGT2B7 PTH1R NAMPT PCBD2 PLA2G4B EXOSC9 PIGA PTPRC HDAC5 WNK4 PLAUR NAA16 CNTN2 HTR6 GPER1 PPP2R5B RBM14 CLDN11 PTH2 MAPK1 SIAH1 KCNAB3 EXT1 NPAS2 LANCL2 ENPEP RELA EPC1

Column: 41598_2018_25357_MOESM4_ESM.xlsx-Pathway_database-Unnamed_333
Caption: we queried the induced DE genes in the MSigDB database32. Nine of the top 1**5**  Supplementary table 5
Genes (97): TBL3 EIF3F PLCG1 ATP23 MATN3 ZNF132 ENPP2 TXNDC5 HLA-DQA1 TGFA JMY RBM39 PYCARD SMARCC2 NAA50 SMARCE1 CD83 CTNNB1 GATA4 PTPN13 ADGRE3 CMKLR2 LITAF MRPL41 CLDN12 MED13 TRIAP1 ILF3 PCGF6 ZNF675 PPP2R5C RIPK4 HTR7 PXMP4 CRABP1 OGG1 TBX19 NPM1 KCNB2 EMP2 TOP2A PTH2R PIK3CG SIM1 CAV1 OR6M1 GPC4 HDAC6 EEF1A1 CNTNAP1 SLC3A1 PARP4 FLNA NANOG TRMU LATS1 PPT1 ADGRL1 NDC1 RHOB SDCBP EXT2 OR10G4 PLA2G5 IL12RB1 MAPK12 RAD9A ERBIN MOB1B FOSB PIGB GTF3C4 TRPC3 SMARCAL1 ERBB2 EXT1 UTRN MED17 SST SLC6A3 NMUR1 IRF4 TAF12 INHBA EREG SLC39A8 TRPS1 PTGS1 LIMD1 ZNF614 NFKB1 PTPRC MAPK1 SH2D1A KCNQ3 VTN HDAC9

Column: 41598_2018_25357_MOESM4_ESM.xlsx-Pathway_database-Unnamed_334
Caption: we queried the induced DE genes in the MSigDB database32. Nine of the top 1**5**  Supplementary table 5
Genes (99): HLA-DQA2 PYY NAP1L1 HES1 SIM2 PIK3R1 PYCARD NMUR2 TPM1 CRABP2 PTGS2 EEF2K SNAI2 PRC1 GPR12 SLC6A4 PTK7 MAPK8 XYLB TXNDC5 MBNL1 TMX1 GATA6 MED20 COL13A1 PLA2G7 IL12RB2 TGFBR1 TAF13 OIP5 GTF3C5 IFITM1 ZNF133 PAX2 TRNT1 INHBB SMARCD1 PTHLH ERCC1 ING2 MOGS GPC5 KCNC1 ADGRL2 STC1 SLC3A1 PDCD4 IRF7 ERG OR6N1 ERBB3 RNGTT ENPP3 EIF3G SHH NFRKB ADGRE1 STRN4 LPAR2 CAV2 NR0B1 PIGC CLDN14 EZH2 MAPK3 PPP2R5D TSC1 FOXC1 VWC2 OR10G7 LITAF FLOT2 ZNF615 CTNS RANBP2 RAF1 TBX3 NFKB2 HDAC7 LATS2 KAT2B KCNQ4 RBPJ RIPK3 SEMA3A EXT2 SLC3A2 UNC13B NAE1 SMARCB1 TBXA2R RPL35 CD84 PTPN14 PLCG2 MRPL42 VAMP8 MED14 TRPC4

Column: 41598_2018_25357_MOESM4_ESM.xlsx-Pathway_database-Unnamed_335
Caption: we queried the induced DE genes in the MSigDB database32. Nine of the top 1**5**  Supplementary table 5
Genes (99): SMARCC1 RNF7 ERN1 NFX1 MRPL51 SNF8 ADGRL3 RASA1 RCN1 SLC6A5 HESX1 MAPK7 GPC6 NAGPA IP6K2 GPR137B PAX3 SIGLEC6 ERC1 ENG UNC13B RAF1 WFDC12 PER1 CLDN15 TNF IL15 PAM MED21 RAB14 PREX1 EZR KCNC3 PPP2R5E NASP PTPRA MDGA1 EFTUD2 PIGF KCNS1 ING4 RPL35A TSPO EIF3H FOXC2 PLEK PLA2R1 NR0B2 SIX3 GATAD2A NOS1 IFNA2 MPDU1 TSFM SMARCD2 CREB1 MAPT TRPC5 GTF3C6 PTPN18 COL17A1 HDAC8 ENTPD1 SLC3A2 RANGAP1 CD8B OR10G8 STX1B NFRKB TBX4 EZH2 TRHR MAP3K20 MED16 SEMA3E CAV3 PTPRC STC2 ROCK1 LAX1 LMO4 TPM2 FOXC1 SLC40A1 PYY TAF2 VCP IRF8 ADGRE2 KAT6A ZNF616 CTSA UTP11 PIK3R2 OR6N2 HLA-DRB1 ERCC2 TGFBR2 LPAR3

Column: 41598_2018_25357_MOESM4_ESM.xlsx-Pathway_database-Unnamed_336
Caption: we queried the induced DE genes in the MSigDB database32. Nine of the top 1**5**  Supplementary table 5
Genes (97): FOXE1 SYN1 NR1D2 RNH1 LRP1 PLG MBNL1 PRKG1 ROCK2 GPR15 OR6Q1 ZNF619 PTPRB UHMK1 TSHB RASA1 KCNS3 ERCC8 NHEJ1 PIK3R3 PIGG RELA KCNC4 IFNAR1 VCP EIF3I SMARCC2 LMX1B CORIN UTP11 ITGB2 MDK CREBL2 MED17 NFX1 PEX14 SLC43A1 MC1R SLC40A1 VLDLR PARP1 SEMA4A IL18 CBS CLDN16 RPL36 ENPEP EGF SIRPG HLA-DRB3 MED23 HEY1 LTB4R TPM3 RB1 GPER1 PAX6 ADGRE3 MRPL52 RAB3A NOVA1 SLIT1 FOXC2 SMARCD3 INHA ZNF140 NCK1 TBX5 LDB1 PRKACA HDAC9 WFDC2 KAT6B STOML2 IRF4 MSRA TIE1 PTPN2 SLC6A6 TNFSF14 CD96 GCLC CTSC EPB41L3 SNW1 FAM156A GUCY1A1 RAB3GAP1 OR10G9 ERN2 TUFM ERCC3 QRFP TRPM1 TAF4 NCSTN EZR

Column: 41598_2018_25357_MOESM4_ESM.xlsx-Pathway_database-Unnamed_337
Caption: we queried the induced DE genes in the MSigDB database32. Nine of the top 1**5**  Supplementary table 5
Genes (96): FAM156A RBBP4 EPGN WNT2B TPM4 ROR1 PRKACB UPF1 RELA HES6 NCK2 ZNF142 CREM SLIT2 MED26 TSHR PFDN5 LRRFIP1 PAX7 MEA1 TNNT2 RAB3GAP2 SLC4A1 FAM32A GPR17 ZNF620 EREG MRPL55 HLA-DRB5 PIK3R4 VCP GUCY1B1 ITLN1 SLC1A1 FOXG1 EIF3J ROBO1 SYN2 SOD2 PLIN2 KCNV1 RASA1 TXNRD2 LDOC1 RHOB TRPM2 PTPRC TBX6 CPE LTB4R2 KAT8 SLC41A1 PAX8 VSIG2 ENPP1 NLRP3 NR1H2 NPBWR1 TJP2 SMARCE1 LRP6 NFYA IL2 CMKLR2 IFNAR2 KCND3 HEY2 INHBA SYK SEMA4D RPL36A CBY1 MCL1 REXO4 CTSE MTMR3 VEGFA PRMT7 OR10H1 FOXE1 QRFPR ERCC4 SMARCD1 MC2R PIGH TAF5 ERO1A EGFR MED20 NDUFS4 GCM1 PTPN21 POTEM CLDN17 SLC6A8 OR6S1

Column: 41598_2018_25357_MOESM4_ESM.xlsx-Pathway_database-Unnamed_338
Caption: we queried the induced DE genes in the MSigDB database32. Nine of the top 1**5**  Supplementary table 5
Genes (97): CRH TAF6 WFS1 KDELR1 IFNB1 HBA2 ERP29 FOXG1 NR1I2 ENG CD99 TRPM5 NEDD8 SLC1A2 MEF2A NFYB ZNF621 MC3R LRP8 OR6T1 ROR2 LTBR WNT5A UCN PIGK SNAI2 NPBWR2 CRIPTO CPM SLIT3 PRMT8 RHOB FOXL2 HIF1A CTSF RAB5B SYT1 SLC6A9 HEYL PCGF6 CLDN18 FBXO5 INHBB PTPRD KYAT1 EPHA1 MED27 KCNE1 PLTP SMARCD2 OR10H2 LSM1 EIF4A2 NDN ROBO2 GPR12 TK1 MTMR7 SEMA5A ERG TNPO1 HLA-F TPT1 RHOT1 GDA SLC41A2 FAM32A WRN RPA1 ENPP2 PTPN22 ZNF155 IL20 SYN3 UCP3 JMY GPR176 SLC4A11 PRKACG NMI PPBP PAX8 RASGRP4 ERCC5 PIK3R5 KATNB1 JAZF1 RAMP1 MED21 PHB1 MRPS10 VEGFA SOX12 UPF2 MDGA1 LIF EGLN2
